Paper: PMC11200847
Gene lists read by software from the paper's tables and supplementary files (Rummagene). Names were converted to human gene symbols, whatever the organism studied; row order is not kept.

Column: 12882_2024_Article_3643.nxml-Table_2-Variable; 12882_2024_Article_3643.nxml-Table_3-Variable
Genes (5): CCL2, CHI3L1, HAVCR1, IL18, LCN2
